Source: Rummagene, which extracts columns of genes from supplementary tables. Genes are given as human symbols even where the study used another organism, and not in the table's order.

Genes (12): CD27, KLRC1, CD19, CD14, NCAM1, CXCR5, KLRC2, CXCR3, B3GAT1, NCR3, KLRK1, CD38
Column: Table_1.DOCX-2-Antigen
Caption: stained with intracellular antibodies for 45 min on ice. Staining panels are described in **Tables S3, S4**  Click here for additional data file

Genes (19): NCR3, KIR2DL3, CD27, KIR2DL1, CD38, KLRD1, CXCR6, CD33, KIR2DL4, NCAM1, CD244, DNA2, FUT4, CD19, KLRC2, CD14, KLRK1, KLRC1, LILRB1
Column: Table_1.DOCX-3-Antigen
Caption: stained with intracellular antibodies for 45 min on ice. Staining panels are described in **Tables S3, S4**  Click here for additional data file

Paper: PMC6820503
